Paper: PMC11384551 (part 5 of 7)
Gene lists read by software from the paper's tables and supplementary files (Rummagene). Names were converted to human gene symbols, whatever the organism studied; row order is not kept.

Column: NIHMS2017679-supplement-19.xlsx-Table_S6_fetal_mye_degs_Figure3-Unnamed_8
Genes (198): CD300A, CXCL16, ARHGAP18, GPNMB, CCL4L2, UBE2D3, DNAJB1, HSPA1A, LDHA, PSAP, EIF1, PDE4B, CTSB, BNIP3L, KLF2, HSPA1B, HSPA6, HBEGF, HLA-B, MYADM, HSP90AB1, APLP2, TGFBI, C1QB, RGL1, CTSL, SDCBP, CXCL3, PELI1, CD99, SLC2A3, GRINA, IER3, FTH1, MPP1, LAPTM5, FOS, MRC1, TYROBP, SGK1, SPP1, GABARAP, BNIP3, RUNX1, TNFAIP3, IFITM3, MAP3K8, HLA-A, METRNL, IDH1, IQGAP2, JUNB, ABCA1, NLRP3, NR4A2, NINJ1, SNX6, FAM13A, RGS1, MS4A7, GATM, CCL4, WSB1, PLTP, CEBPD, B3GNT5, YBX3, HMOX1, ID2, MTSS1, F13A1, JUN, HNRNPU, IER2, CEMIP2, MCL1, STAB1, MARCKS, SLC16A3, OTUD1, LGMN, H3-3B, JUND, ASAH1, GPR183, TNFRSF1B, FAM20A, PLIN2, HSPB1, C1QC, SAT1, LYVE1, SOD2, GRB2, PLAUR, CD83, RAB20, CSRNP1, RBPJ, KLF6, HIF1A, MAFF, REL, ALDOA, PCBP2, NFKBIA, FCGRT, CXCL8, PGK1, HSP90B1, MS4A4A, MFSD1, IFITM2, ATP6V0C, GADD45B, PPP1R15A, UBC, A2M, FOLR2, LPCAT1, SQSTM1, CD163, DUSP2, BTG1, ATF3, HSPD1, CLIC1, C5AR1, SRGN, ARRDC3, CSF1R, FOXO3, RHOB, RNASE1, HCST, CXCL2, ANXA1, TPT1, IL1B, DDIT4, SESN1, CLK1, FTL, RGS2, BAG3, ETS2, PCBP1, HSPA5, FOSB, CCL3, FCGR2A, TPI1, NFKBIZ, CCL3L1, HSPH1, ICAM1, CREM, GLUL, SELENOP, ADM, NAMPT, GAPDH, PLEK, ENO1, DUSP6, CD68, PLEKHG2, HSP90AA1, DAB2, CD14, MAN1A1, GPI, KLF4, NR4A1, MGAT1, TRIB1, CDKN1A, MIF, FAM162A, LCP2, TSC22D3, MAF, LILRB5, ZFP36L1, P4HA1, FCER1G, DUSP1, IER5, EGFL7, GYPC, PNRC1, XBP1, EGR1, CITED2, ZFP36, NRP2, C1QA, PTTG1IP

Column: NIHMS2017679-supplement-19.xlsx-Table_S6_fetal_mye_degs_Figure3-Unnamed_12
Genes (199): CYBB, C1QC, ENTPD1, CMKLR1, CSF1R, SIGLEC10, EBI3, FYB1, PRPF38B, GAA, GPR82, CALHM6, LGALS8, CNPY2, NAGK, OAZ2, NRP1, GIMAP4, STAB1, IL10RA, CIITA, FGL2, NDUFA13, HEXA, OTULINL, MERTK, DPP7, SLC7A7, ADORA3, ITPR2, CTSS, AKAP9, P2RY13, SIGLEC1, TMEM176B, SCIMP, TMBIM4, VASH1, CAMK1, INPP5D, CD4, BST2, CIRBP, SHE, HLA-DQA2, PDIA4, RB1, TENT5A, CYTH4, ABI3, HES1, PLD3, HVCN1, MAF, NDRG2, ITGB7, SLC40A1, MS4A6A, CD36, SLC8A1, IGF1, MYO1F, CD93, MLEC, TNFRSF13C, GIMAP8, SDC3, MGST2, NAAA, CD209, CCS, ITM2C, LACC1, HLA-E, QPRT, MPEG1, DUSP6, RGS18, GPR155, HLA-DRB5, ATM, ATF6B, DNPH1, HCK, SLCO2B1, ADAP2, RSRP1, FNBP1, C1QA, CD163L1, PPT1, RPN2, VSIR, KCNK6, EVI2B, UTRN, SCN4B, SAMHD1, FEZ2, WWP1, HLA-DMA, SULT1A1, SDHD, N4BP2L2, PNISR, ITM2B, C1QB, TBXAS1, EVL, AXL, P2RY6, TM9SF2, CD1D, MAFB, NCF4, LILRB1, GPR34, TMEM106A, ADAMDEC1, TGFBI, LIPA, FGD2, NR1H3, CLEC4F, ATP2B1, PHACTR2, FRMD4A, SASH1, CXCL12, DNASE1L3, PDLIM2, CLEC11A, SELENOP, RNASE6, SERPINF1, CACNB4, IGSF6, GSTK1, ZEB2, ARHGAP4, PLVAP, ITGB2, RNF213, C2, TNFRSF1A, PDIA6, HLA-DRB1, BIN2, HLA-DMB, ITGA9, IFNGR1, HERPUD1, DRAM2, AKR1A1, AP1B1, AOAH, CLEC4A, ITSN2, IRF8, ARPC1B, GIMAP1, HLA-DPA1, LILRB5, NAIP, FRMD4B, GIMAP7, CPVL, APOA1, CLEC7A, MS4A7, JAML, CD302, LGALS3BP, H2BC21, GRN, CD33, CLEC10A, LY86, RNASET2, CYRIB, ZFP36L2, TIPE2, FCGRT, LST1, NISCH, FUCA1, RGS19, NCKAP1L, CORO1B, PLD4, LAIR1, CCND1, CHD9, ACP2, AHR, MKNK1, LPAR6, SGPL1, MILR1

Column: NIHMS2017679-supplement-19.xlsx-Table_S6_fetal_mye_degs_Figure3-Unnamed_16
Genes (200): ATP5MG, HLA-DMB, CALHM6, ARHGDIB, ATP5F1E, CD68, TPI1, ACTG1, HLA-DRB5, SLC25A5, CXCL10, ITM2C, TPT1, NPM1, CLCA1, MYL12A, C1QC, SAMHD1, ADAMDEC1, SERPINF1, GPR34, AP2S1, PHGR1, RACK1, RNASE6, CTSC, SYNE4, TMEM176B, FTH1, LIPA, PFDN5, YBX1, DNASE1L3, SLC40A1, SSR4, ARPC1B, UBA52, CTSS, TRIM2, RBP2, RSPO3, GAPDH, CORO1A, TJP3, SLC25A6, SRP14, SI, VSTM2B, LAPTM5, HMGB1, COXFA4, COX7C, TAFA5, MYL6, PTMA, CD209, HLA-DMA, SUB1, CALR, CLIC1, RHOG, CFL1, ARPC3, EEF1A1, SAT1, VAMP8, UQCR11, IFITM3, CD74, RGS10, UBB, EIF1, ENO1, PSME2, GRN, TMEM176A, ACTA2, AXL, HNRNPA1, CXCL12, TMBIM6, CYBA, EBI3, UQCRB, OR52I1, ATP5MC2, FCGRT, MAGIX, COX4I1, PABPC1, FKBP1A, TOMM7, CLEC10A, HLA-DRA, HLA-DQA1, MS4A6A, ERP29, MS4A4A, HLA-DQA2, PPIA, CSF1R, RNF130, CYRIB, LYZ, COX6C, RNASET2, TMSB10, ACTB, SRGN, EIF3E, H3-3B, RSPO2, MPEG1, ANXA5, TYROBP, DNPH1, CABCOCO1, OAZ2, HSP90AB1, SH3BGRL3, SERF2, EEF1D, GPX4, TMSB4X, NACA, OAZ1, TMA7, HLA-B, EEF2, ATP6V0B, ARPC2, VSIR, BTNL3, B2M, PLEKHG6, HLA-E, H3-3A, OBSCN, FAU, IFNGR1, CST3, NPC2, TGFBI, LST1, OST4, RAC1, ITGB2, HMGN2, HCST, ITM2B, C1QB, PLD4, TUBA1B, C1QA, COX6B1, PYCARD, HLA-DPA1, HLA-C, HLA-DQB1, HLA-A, HSP90AA1, HCK, CD63, AOAH, HLA-DPB1, RAB25, COTL1, BST2, PFN1, PSAP, S100A11, PRDX1, SPI1, GSTP1, HLA-DRB1, HBG1, AIF1, FOLR2, CETP, PSME1, SUMO2, FCER1G, CPVL, ASAH1, CTSB, FGL2, HNRNPA2B1, SELENOP, PPIB, PLD3, CXCL9, CAPZB, JAML, CALM2, BTF3, FTL, SULT1B1, ATP6V0E1, APOA1, EEF1B2

Column: NIHMS2017679-supplement-19.xlsx-Table_S6_fetal_mye_degs_Figure3-Unnamed_20
Genes (199): LILRB2, HSPA1B, SNAP23, TRIB1, CSRNP1, LCP2, FOS, ATF3, WAS, ARL4C, DNAJB4, HLA-DPA1, FOSB, ZFP36L2, SLC2A3, SGK1, TYROBP, BNIP3L, PLSCR1, HCAR3, POLD4, HLA-DPB1, HSP90AA1, ABHD5, B3GNT5, NACA, ST8SIA4, ANKRD37, IFNGR2, IFITM2, CLEC10A, GABARAP, RHOB, GADD45B, LITAF, BCL2A1, CD300A, MXD1, NCF1, FKBP4, TFRC, RGS2, FTH1, DUSP2, AFF4, CACYBP, MCL1, ATP5MC2, GPI, TSC22D3, CD74, HLA-DQA1, YPEL5, ZFP36, HSPA6, PELI1, ICAM1, ASAH1, TPI1, NR4A1, JUN, ADGRE3, CEBPD, PSAP, HLA-DRA, CHCHD10, ALDOA, PTGES3, NAIP, KLF2, CXCL8, PFKFB3, CD83, CCL3, RNF149, RAB24, GRINA, NPC2, TNFRSF1B, RHOA, SLC16A3, SYNGR2, TMEM176A, CXCR4, MAN2B1, CCL24, GPR183, HSP90AB1, KLF4, IER5, PTMA, ZFAND2A, DUSP1, ABCA1, KLF6, SQSTM1, HSPE1, CXCL16, YBX3, HLA-DRB5, BTG1, NFKBIA, DDIT4, PLIN2, PPDPF, VMO1, HLA-DRB1, MIF, SAT1, GLA, CST3, GRB2, CTSB, FTL, PCBP1, ITM2B, HSPB1, HSPH1, PPP1R15A, MAFB, CLK1, HLA-B, CD68, JUNB, AKIRIN2, EIF1, SERP1, BNIP3, CCL4, CYTIP, HSPD1, HLA-C, HSPA8, SDS, BAG3, TNFAIP3, MGAT1, HMOX1, NFKBIZ, HCAR2, PFDN5, THEMIS2, CYRIA, FAM110A, NR4A2, RIPK2, FAU, RGS1, H3-3B, LSP1, IL4I1, ATF5, LILRA5, SRGN, LDHA, OTUD1, CITED2, PGAM1, CDKN1A, P4HA1, H2AJ, TMEM176B, HLA-DQB1, ENO1, TAGAP, GPNMB, JPT1, GAPDH, EMD, SARAF, CSTB, PER1, PGK1, HES4, NAMPT, HSPA1A, DNAJA4, SOD2, NME2, UBC, RAB20, CHORDC1, IER2, DNAJB1, IL1B, BHLHE40, TPT1, GATM, DNASE1L3, REL, WSB1, CREM, PLAUR, PNRC1, PDE4B, ATP6V0C, PCBP2, SERPINH1, GLUL

Column: NIHMS2017679-supplement-19.xlsx-Table_S6_fetal_mye_degs_Figure3-Unnamed_24
Genes (199): FABP4, TGM2, HLA-DPB1, HLA-DRB1, HLA-C, CALM1, DNASE1L3, RHOA, CSTB, PRDX1, PSME2, TMA7, PTGES3, POMP, CTSD, TPI1, VIM, HINT1, HNRNPA1, FUCA1, CYBA, MMP12, GNG5, CXCL8, LGALS3, MYL12B, EMP3, ACP5, SEM1, RAN, ZNF706, UQCRQ, TALDO1, AP2M1, EIF1, HMOX1, PARK7, UBB, CD63, ATP6V0D2, SEC61B, ANXA5, UQCR10, CLIC1, HLA-DRA, S100A10, NKG7, MMP9, SH3BGRL3, SEC61G, AIF1, VEGFB, NDUFV2, EIF3K, PRELID1, FABP5, COXFA4, RACK1, HLA-DRB5, PKM, HSPA8, PPIA, CD68, EEF1D, RNF130, BTF3, ELOB, SKP1, GPX4, H3-3A, TGFBI, HSPE1, LITAF, ATP5F1E, PTMA, SUB1, PPP1R14B, GUK1, DBI, ARPC5, ATP5MC2, PMP22, S100A6, ATP6V1F, HSP90AB1, ANXA2, SERF2, ATP5MJ, TMSB4X, RBP1, HSP90AA1, MMP1, ACTB, CTSC, GAPDH, ASAH1, CFL1, COX7C, LDHA, PLIN2, LAPTM5, DYNLL1, CD74, SRGN, GNAS, ATOX1, PSAP, PFDN5, HLA-A, VAMP8, ARPC2, GPNMB, ATP6V0B, CTSB, TYMP, NPC2, C1QA, HLA-DQA1, COX4I1, UQCRB, SLC25A3, NDUFS5, COX7A2, SNRPB, FTH1, FAU, CTSS, UXT, SLC25A5, MMP10, ATP6V1G1, COX8A, SRP14, UBL5, CTSL, PLA2G7, HLA-B, SUMO2, UBA52, H3-3B, ATP5F1B, UBC, GSTP1, LYZ, TMSB10, ATP5MC3, SQSTM1, TYROBP, OAZ1, PSMA7, SDS, ENO1, YBX1, PSMB1, CLTA, LGALS1, C1QB, RALA, SPI1, ATP5MK, EEF1A1, NOP10, SAT1, SELENOP, MYL12A, ITM2B, OST4, FTL, S100A11, AP2S1, CST3, PFN1, EEF1B2, ATP6V0E1, TXN, TPT1, HMGB1, MYL6, UQCR11, SDCBP, BRI3, RAC1, IL7R, ATP5MG, COX6C, ANXA1, TIMP1, ACTG1, FCER1G, NACA, CHCHD2, ATP5PF, TUBA1B, B2M, ARPC3, GSTO1, NPM1, HLA-DPA1, COTL1

Column: NIHMS2017679-supplement-19.xlsx-Table_S6_fetal_mye_degs_Figure3-Unnamed_28
Genes (199): CTSD, IL3RA, PDE4DIP, SMOX, RNF13, SNX8, TXN, SLAMF7, BRI3, SEMA6B, SPART, UPP1, CD109, CD44, ITGAX, CNIH4, SLC6A6, CEBPB, FAM20C, ADAM9, CD59, EMC3, LHFPL2, PHLDA1, ZBTB7A, RAB13, FAM107B, S100A10, HMOX1, S100A6, GCLM, SMIM3, BZW1, PLEKHM2, SDC2, UBE2Z, CTNNBL1, GLA, FNIP2, SIPA1L1, IFI30, SLC3A2, CYTIP, CYP1B1, ITGB5, CYSTM1, NKG7, RUNX3, TFRC, SPNS1, RALA, PLAUR, CLN8, ATP6V1A, ACOT9, UBE2D1, TMEM208, GABARAPL1, PMP22, TXNRD1, SEC62, TIMP1, KYNU, SLC31A1, LRP12, SLC7A11, ITPRIPL2, JARID2, SELENOS, MAP3K2, FOSL2, HIPK2, PIK3R5, TYMP, ARMC9, SDS, PSMC1, TFPI, RIT1, CTSL, DOCK4, METRNL, ANKH, PHC2, SLC44A1, TPM4, PSMA3, LGALS3, CD63, LIMS1, TUBA1C, ID3, UFD1, CLIP1, ATP6V1F, JUND, INSIG1, MMP10, MALT1, MMP14, TIPARP, STK17A, CXCL8, NTAN1, FABP5, LYSET, SPHK1, THBS1, ARL8B, ANXA2, CLDND1, MMP1, ATP13A3, LACTB, MBD2, LPXN, GPNMB, PSMD2, PIM3, LRPAP1, EMC7, MAFG, FURIN, A4GALT, BASP1, ANXA1, RFLNB, ATP6V0D2, GK, IGF2R, VEGFB, RB1CC1, CDV3, IL1R1, ZFYVE16, LACC1, DDB1, NQO2, BOD1L1, HEXB, MMP12, PLA2G7, VIM, GLO1, CCDC71L, IL7R, RAB8B, MAPK6, PSMD8, EMP1, ACP5, TMEM138, PSMD11, ABL2, PPIF, PITPNA, ATP1B3, TMEM38B, PLIN2, ANXA5, KLF13, CYB561A3, GNA12, CARD19, CD9, ZNF267, FLNA, PPP1R14B, IQGAP2, MFSD12, SPAG9, SLC16A10, CSGALNACT2, FPR3, SKIL, STAT1, SCARB2, CTNNB1, ABHD12, SOAT1, SH3PXD2B, PTPN12, EMP3, PSMD1, HIC1, HMGB3, ARL4C, UBE2M, HEBP2, PSMD7, CERT1, DNAJC21, MMP19, RAB9A, TANK, S100A11, LMNA, GSTO1, OGFRL1

Column: NIHMS2017679-supplement-19.xlsx-Table_S6_fetal_mye_degs_Figure3-Unnamed_32
Genes (199): SIVA1, UQCRH, COX8A, PRTN3, ZWINT, PADI4, SNRPD1, MSRB1, TKT, PPIA, AZU1, ATP5MC2, CENPW, VIM, TUBA1B, NDUFB9, ARHGDIB, H4C3, TOP2A, PLP2, ANP32E, SPN, TALDO1, ATP5ME, HMGN1, SRSF3, VCAN, HBA2, ATP5MC3, PRAM1, IGFBP7, S100A6, TMEM106C, CAPG, UBA52, RETN, S100A9, MZT2B, SERF2, APLP2, PGAM1, HBG2, EMP3, ANP32B, SNRPE, LMNB1, S100A8, RFLNB, ELOB, CDC20, ATP5MJ, VRK1, MTMR11, STMN1, GMFG, LSM7, TRIR, ANAPC11, CDA, NUCKS1, LSM4, AURKAIP1, MGST1, UQCRQ, UXT, SLC25A3, COX7A2, SERPINB1, SNRNP25, NAA38, CCND3, CLEC11A, SH3BGRL3, BIRC5, ATP5F1D, TUBA4A, ENO1, ATP5PF, CTSG, S100A4, CHCHD2, TXN, LAMTOR4, LSM5, MCEMP1, LYZ, GCA, HMGN2, SELL, RASGRP2, LGALS1, CALM3, TUBB, RAB5IF, PLAC8, COX6A1, UHRF1, DEK, SYNGR1, HMGA1, SMC4, HDGF, LDHB, NUCB2, NDUFB11, COX6B1, METTL9, CFD, LIMD2, SNRPG, MS4A3, CENPF, RANBP1, UBL5, NUP210, CKAP4, HMGB1, MPO, HBA1, GMNN, ATP5F1A, TMA7, EIF3K, LYL1, PCNA, TFDP1, FGR, COX4I1, MKI67, HMGB2, DUT, MCM7, LSM6, HNRNPAB, ATP5MG, S100P, NDUFA11, H2AZ1, GCHFR, CD37, S100A12, MNDA, FAM111A, TIMM8B, SNRPD2, RPA3, COX5A, CKS1B, SNRPB, ACTG1, CDT1, TMEM258, AGTRAP, CORO1A, LYST, CSTA, FLNA, TESC, PSMA7, FXYD5, RGL4, BST1, NKG7, PCLAF, ANXA2, HNRNPA1, CENPM, LTA4H, NDUFB1, H2AZ2, KIF22, TMPO, NUP214, CXCR4, TYMS, PYCARD, DTYMK, NFE2, UBE2C, GAPDH, CDKN3, SNRPF, ICAM3, FBL, PTTG1, NDUFS6, FCN1, EEF1D, TXNDC17, H1-10, COX7C, TSPO, KIAA0930, RAN, MZT2A, NDUFB7, RRM2, STXBP2, RNASE2

Column: NIHMS2017679-supplement-19.xlsx-Table_S6_fetal_mye_degs_Figure3-Unnamed_36
Genes (198): ZYX, ITGB2, SLC25A3, PSTPIP1, S100A4, ALOX5, CD55, EEF1D, MNDA, GPSM3, C5AR1, LAMTOR4, PILRA, NACA, COX7B, LILRA2, S100A12, COX6B1, PARVG, PLAUR, FXYD5, FBP1, COX8A, ARPC1B, ATP5MG, TMA7, PLAC8, SERF2, HMGB2, FOS, CALM1, PLP2, S100A10, CKLF, VSIR, ITGAM, CYBB, EEF1A1, ELOB, CLEC12A, PGAM1, SLC7A7, GCA, AGTRAP, CD1D, MSRB1, FCGR3A, HIGD2A, ANXA2, ACTB, RACK1, ACTG1, COX4I1, METTL9, OAZ1, VASP, NOP10, FGR, CSTA, ATP5PB, SLC11A1, SERP1, CFD, S100A9, ALOX5AP, SH3BGRL3, ATP5MC3, NHERF1, NDUFS7, TXNIP, LYZ, CYBA, SELL, VIM, EMP3, ATP5F1E, LRRK2, SLC25A6, UQCRB, PRR13, UQCRH, LST1, BST1, ARHGDIB, GAPDH, POU2F2, CFP, SUB1, TESC, AP1S2, HSD17B11, S100P, ATP5MC2, EIF3L, FAU, ICAM3, TIMP1, ATP5F1A, SLC2A3, CLIC1, FCER1G, CD48, NUP214, SERPINA1, LIMD2, EVI2B, GIMAP4, VCAN, IFITM2, TKT, LTA4H, COX5B, FPR1, FCN1, RNASE2, ARPC3, PPP1CA, TMSB10, CNPY3, GMFG, SUSD3, PYGL, G0S2, CD52, HCST, ZBED11, EIF1, PYCARD, RAB5IF, CORO1A, GLIPR2, BTG1, LY86, MCEMP1, RETN, NCF1, GAPT, RAC2, CARD16, COX7C, LSM6, MSN, CFL1, LTB4R, CAPG, PFN1, FLNA, TYROBP, TALDO1, PGD, ATP5F1D, EIF3M, NCF2, ASGR1, BTF3, COMMD6, SERPINB1, GLRX, SRGN, LCP1, CALM3, CTSS, S100A8, CD44, FKBP1A, S100A6, GPBAR1, PRAM1, CSF3R, PABPC1, PGLS, LILRB3, UBA52, COTL1, KLF4, RBP7, ANXA1, SCPEP1, EIF3K, PADI4, LILRA5, STXBP2, LSP1, H3-3A, APLP2, PLBD1, COX7A2L, EVI2A, TSPO, ATP5MJ, CKAP4, CD37, MYL6, CDA, LGALS1, EIF3E, EIF3F, S100A11

Column: NIHMS2017679-supplement-19.xlsx-Table_S6_fetal_mye_degs_Figure3-Unnamed_40
Genes (198): FLNB, HBEGF, SEC62, CCR1, VIM, DDX60L, S100A6, FTH1, FOSL2, PLXDC2, PLA2G7, GABARAPL1, CD226, TRIM25, NUMB, REEP5, UBE2B, METRNL, FLNA, TLN1, SLC43A2, CTSL, CD63, NQO2, LGALS3, PIK3R5, CTSD, FCER1G, SLC6A6, ANPEP, PDXK, MXD1, LPXN, TIPARP, MAP2K2, PITPNA, CYTIP, LACC1, MAP1LC3B, NOP10, SOCS3, TALDO1, CXCL8, TLNRD1, LIMS1, SPAG9, HIPK2, CXCL3, ANXA5, MMP19, SMOX, NCF2, JARID2, KRT10, ATP1B3, RIT1, RHBDD2, HMOX1, S100A8, SH3BP5, SPHK1, CEP170, ENG, OLR1, POR, IFI30, APLP2, MMP14, ITGB1, SDCBP, SDC2, HIP1, GSTO1, ATP6V0B, MSN, NIBAN2, SQOR, SRGN, CD14, TPM4, CD9, TANK, PKM, LGALS1, RAB5IF, GLRX, QSOX1, PLIN2, IQGAP1, BOD1L1, CREM, PPP1R14B, CYB5R4, YWHAZ, BZW1, CCDC71L, TLR2, UFD1, LRPAP1, FMNL1, ITGA5, CSGALNACT2, GCLM, UBALD2, SRA1, SLC11A1, NKG7, SLC16A10, BASP1, CEBPB, PHC2, CYP27A1, TXNRD1, PSMC1, DUSP4, FCGR2A, CYP1B1, ANXA1, UBE2M, TXN, ANXA2, CARD19, VCAN, S100A10, TYMP, SEMA6B, CLEC5A, MAFG, TOM1, RGCC, PIM3, TIMP1, CPEB4, ARL8B, MCEMP1, CD53, BTG1, PSMD7, ATP6V1F, FNDC3B, RAPGEF1, S100A11, SLC7A11, CTNNB1, ZFYVE16, SLC3A2, EMC3, LMNA, RAB13, MGST1, ATP13A3, ALOX5AP, PLAUR, EIF4G2, PLIN3, MALT1, PSMD8, PGD, THBS1, HIF1A, IER3, SKIL, TFPI, CDV3, SLC44A1, ETS2, PHLDA1, EMP1, PTPRE, ITGAX, EIF5, SLC16A3, TREM1, RALA, UPP1, SH3BGRL3, CXCL2, STK17A, SAMSN1, ZBTB7A, KYNU, JUND, GK, BRI3, PTPN12, TMED5, S100A4, INSIG1, ACTR2, RAB8B, CLIC1, S100A9, ABL2, CD44, IL3RA, NAMPT, C5AR1, EMP3

Column: NIHMS2017679-supplement-19.xlsx-Table_S6_fetal_mye_degs_Figure3-Unnamed_44
Genes (195): REPIN1, HLA-DQA1, IL16, CLNK, DCTPP1, ARF6, FKBP1B, ETV6, ID2, SERPINF2, HDAC9, CST3, PSMB8, BATF3, CD74, HNRNPA1, ICAM3, LSM6, DNASE1L3, LIMD2, HAVCR2, CPVL, MZT2A, RNASEH2C, NMT1, H2BC15, PTMA, SELPLG, REC8, BCL11A, MZT2B, ANXA6, IRF8, SNRPF, SLC38A1, PABPC1, CCDC6, CDK2AP2, CKB, CBFA2T3, SRSF7, MAP4K1, GSTP1, HLA-DRA, GNG7, PNMA1, XCR1, FNBP1, ACAP1, ASB2, ACTR3, FLOT2, SERPINB9, UBL7, ATP1A1, PSMB9, MYL6, LGALS2, LTB, LIMA1, PAK1, PLCD1, METTL26, TSPAN2, TLR10, TMA7, WDFY4, EEF1B2, LSP1, SUSD3, CNN2, SLC24A4, LPP, BTLA, ARPC2, APOL3, TMEM243, RHOC, ADAM19, PDLIM1, VAC14, MACROH2A1, UCP2, TAP2, CRIP1, KCNK6, PDE4DIP, CD52, MAGEF1, CKLF, S100B, CLEC9A, RAB11FIP4, PTK2, SMCO4, P2RY14, RGS10, LGALS1, LYZ, RHOF, ATP5F1E, TNNI2, PPT1, NUP210, HLA-DQB1, CD37, LRRK2, ASAP1, HMGA1, DAPK2, MPEG1, TAGLN2, ACTB, CADM1, PPM1J, CCDC12, BASP1, ACTG1, CIITA, DENND1B, HLA-DOB, TXN, SLC46A3, ANPEP, TAP1, TMED3, SNX3, BCL6, SNX22, COX7C, RAB7B, NAV1, NDRG2, CPNE3, HLA-DRB1, HSH2D, TSTD1, LCP1, CAMK2D, ZNF366, SHTN1, FHIP1B, DLGAP4, CYB5R3, HLA-DPA1, NAP1L1, MYEF2, STK17A, CXCR3, SLC1A5, CAND1, TMSB10, PAWR, DSE, PPP1R14A, TSPAN33, C1QBP, PPA1, TRIM22, NET1, SELL, SRSF2, TMSB4X, CFL1, CSRP1, SUB1, NAAA, PTP4A2, FNIP2, COTL1, AIM2, DAPP1, TRAPPC1, PRCP, GCSAM, ACTN1, OFD1, SLAMF7, ENPP1, FLT3, VIM, MYCL, CCDC126, RUBCNL, CSKMT, CCND1, IDO1, MAP2K6, RAB32, TMEM14A, HLA-DPB1, RGCC, ZYX, TPM4, ENSA

Column: NIHMS2017679-supplement-19.xlsx-Table_S6_fetal_mye_degs_Figure3-Unnamed_48
Genes (197): CLEC4A, SMDT1, PPA1, UBE2E2, SELENOH, SCNM1, EIF3E, GPAT3, CFP, PRCP, PRELID1, SUSD3, HLA-DPB1, LIMD2, TMEM256, IRAG2, GDI2, SERBP1, GLIPR1, PARVG, ACTB, PLD4, GHRL, POU2F2, MYCL, PABPC1, JAML, CCDC85B, CD48, CORO1A, NHP2, EIF2S3, MYO1F, NDRG2, CTSH, ATP5MC2, NAAA, PSMB9, LY86, ATP5MJ, UCP2, FGD2, HMGA1, APRT, ERCC1, CD1E, LST1, MDH2, TNFRSF13C, SCIMP, MNDA, CNN2, UFC1, ACTG1, CX3CR1, RSL1D1, STK17B, FAM110A, TMSB10, NOP53, UQCRH, DDT, SNRPF, PYURF, ARPC1B, CLNS1A, SNX20, MACROH2A1, RBM3, CD1D, EIF3L, CALHM6, CPPED1, LSM6, CD52, UVRAG, HLA-DQB1, GPSM3, PHACTR1, PLEKHO1, FXYD5, RAB32, NDUFS8, LDHB, ZNF580, SNRPE, PTPRC, BTF3, CAMK2D, EIF3F, HRH2, SEPTIN9, ACAA1, CACNA2D3, CSF3R, BATF3, UNC119, ZNF385A, CLEC7A, TRAPPC6A, EIF3M, SUPT4H1, RACK1, FBL, ARHGDIB, PGLS, LSP1, EEF1B2, KCNK6, GUCY1A1, CNPY3, ITGAX, OXA1L, PLAC8, PPP1R14A, OFD1, EEF1G, HIGD2A, HMGN3, NACA, FKBP1A, ARRDC1, SLC25A5, PAK1, NAA10, EVI2B, LAMTOR1, FYB1, ADAM28, GSN, HACD4, HADHA, PYCARD, RTN1, CD207, SPNS3, SH3BGRL3, CSK, IMPDH2, AOAH, HLA-DMB, SAMHD1, CIITA, SLC38A1, C1QBP, SP110, TRAPPC1, RGS19, CLEC10A, LGALS2, LTB, FGR, TLR10, COX5A, TFEB, ABI3, GSTK1, SPN, COX7A2L, KCNMB1, IGSF6, CD1C, LAMTOR2, NAP1L1, COTL1, CD37, LYST, TOMM22, DNAJC4, SIGLEC10, MYD88, HNRNPA1, SLC25A6, APEX1, ATP5F1A, HMGN1, ACTR3, GTF3A, PNISR, CCND3, RGS18, PTRHD1, LSM7, GSTM4, TMEM14C, NDUFB5, EIF3H, EEF2, COMMD6, EIF3K, METTL26, LSM5, LGALS9, RAC2, PRAM1, PKIB, SPINT2

Column: NIHMS2017679-supplement-19.xlsx-Table_S6_fetal_mye_degs_Figure3-Unnamed_52
Genes (199): SLC15A4, H3-3A, PPIB, COX7A2, APP, BCL11A, SEPTIN6, GPR183, RIPOR2, PPM1K, LTB, DDX5, DCK, RNASE6, PNISR, GNG11, MDFIC, RAC2, MEF2C, HINT1, PACSIN1, CCDC69, IL2RG, TNNI2, NEDD8, SNRPE, PRXL2A, SEC61G, JTB, ST6GALNAC4, LDHB, PPP1R14A, BTG2, GABARAPL2, TCF4, P2RX1, NAP1L1, CAPG, COPE, CD99, TLE5, COMMD6, ZFAT, OSTC, UBL5, SCT, ALOX5AP, NHP2, LAMP5, IGLL5, RASD1, PMEPA1, GAS6, GPM6B, HMGA1, ESD, TRIM22, SIT1, STMN1, HNRNPC, TMED2, GNA15, MYL12A, ATP5MJ, SERPINF1, PLAC8, S100A4, SOX4, A1BG, CDK2AP2, CD37, UBE2J1, CD52, ITGAE, CLEC4C, MZB1, RUNX2, TRAF4, PPIA, NEK8, IRF8, MAPKAPK2, PLP2, ERP29, CXCR3, CXCR4, RNASEH2B, APEX1, SRSF5, ACAP1, OST4, IRF4, SEC61B, HNRNPA1, SEPTIN1, DHRS7, PTCRA, EEF1A1, SMIM14, CYFIP2, SPNS3, CCDC186, ITM2C, CLIC3, TMA7, ANAPC16, NREP, ATP5F1A, SPON2, ATP5F1E, SEL1L3, SUB1, SMPD3, NIBAN3, PHB1, SPCS1, SNRPN, IL3RA, CBFA2T3, VIM, CARD11, PPP1R2, RBX1, SELPLG, BLNK, DUSP5, RAB11FIP1, IRF2BP2, CNPY3, UBE2D2, TPM2, LILRA4, ARID1B, BCL7A, MAP1A, CXXC5, SERF2, EEF2, TSTD1, PARK7, COX7C, ARID3A, CDKN2D, LIMD2, NOP53, TNFRSF17, TMEM109, CYB561A3, DERL3, CCDC50, GTF3A, SELL, GZMB, TXN, IKZF1, TNRC6B, CORO1A, LSP1, HERPUD1, OFD1, SSR4, S100A6, CD7, RACK1, UBE2E3, PLD4, GNG7, LILRB4, ADA, OPN3, SMARCB1, RHEX, DDIT4, ALDH2, IDH3A, FAU, NGLY1, SPIB, SRP14, SLC7A5, RRBP1, CYSLTR1, OCIAD2, TAGLN2, CHCHD2, GPX7, TMEM8B, PPP1R14B, NCF1, UGCG, TSPAN13, SSR3, TIMM13, NACA, DBI, IRF7, NUDT5, PTPN2, MYL12B

Column: NIHMS2017679-supplement-19.xlsx-Table_S6_fetal_mye_degs_Figure3-Unnamed_56
Genes (199): SLC7A11, KIF2A, SUB1, LYST, FSCN1, TPM3, NAA25, AFDN, IL2RA, DBI, FYTTD1, IRF4, TRADD, DUSP5, BCL2A1, ISCU, TUBB2A, FNBP1, DNAJC21, LSP1, GPR183, ID2, CSF2RA, CASP7, CYB5A, CD80, IL1R1, SYNGR2, PPA1, TRAF1, STK4, NQO2, TNFRSF4, CRLF2, NDE1, TVP23A, MYL12B, MYO1G, CAST, GLS, RAPGEF1, ATP1B3, TNFAIP2, TRIP10, ADAM19, PPP1R14B, CLEC2D, SMIM14, CDKN1A, HIVEP1, LGALS1, GPR157, TUBA1C, ANXA2, ETV3, MARCKS, BCL2L11, SOCS2, GNG5, IL2RG, ANKLE2, LAD1, ARID1B, RAP1B, TXN, TAMALIN, CFLAR, MBD2, H2AZ1, P2RY10, TNFRSF9, SQLE, GLIPR2, TSPAN33, FLNA, TUBB4B, TYMP, HLA-F, DUSP4, PSME2, ERGIC1, EDEM1, CD83, MYL6, LAMP3, POGLUT1, ALDH2, TANK, MGLL, NFKBID, CEP350, SQSTM1, NIBAN1, TAP1, RALA, TALDO1, S100A10, ORAI1, MTHFD2, SINHCAF, IL4I1, GRSF1, CD274, SLC44A1, CD86, USP12, LRRFIP2, SAMSN1, GPR137B, MALT1, PIM3, NFKB1, MAP4, ANKRD33B, BASP1, RAB9A, DSG2, IL13RA1, CYTH1, HLA-A, MAP3K13, SEC61B, SOCS1, CCR7, BIRC3, PSD3, TUBA1A, CERS6, ANXA7, CCL22, CYRIA, SERPINB1, PTPN1, TRAFD1, CST7, ADAM8, REL, IL32, TBC1D4, IL15, NRP2, NFKB2, RAB5B, RAB8B, SWAP70, ANXA6, CCL17, ZNF267, RELB, ARHGAP10, CRIP1, CD58, BTG1, MARCKSL1, CYTIP, SLC15A4, ARL6IP5, TXNRD1, UBE2F, MOB1A, CASP3, ACOT9, ARPP19, CDC42, KYNU, MAP4K4, YWHAZ, INSM1, GPBP1, BZW1, CELF2, CD40, CD55, RHOF, TNFAIP8, IDO1, RAMP1, RFTN1, LMNB1, LY75, SLC6A6, IL7R, CMTM6, PTGIR, GPX4, BCL7C, MAP3K14, NR4A3, PPP2R5C, RNF115, ALCAM, TUBB6, DAPP1, MAFG, VIM, CBX6, NUB1, CALCRL, ARAP2

Column: NIHMS2017679-supplement-19.xlsx-Table_S6_fetal_mye_degs_Figure3-Unnamed_60
Genes (197): ALOX5AP, ARHGDIB, ALOX5, ELOVL5, RHOH, EXOSC8, S100A6, HMGN1, CAMLG, CLC, MS4A3, AKAP12, GMPR, NMT2, SVOPL, RGS13, ARHGAP15, ARHGAP18, COX7A2, TPSD1, TUBB, IL33R, SOX4, DLC1, P2RX1, ITM2A, HPGD, UBB, CPA3, LAT, SRGN, DENND1B, SSR4, PRDX6, TUBA1A, PRSS57, GPR65, CAPG, EEF1A1, BEX3, LYL1, COMMD6, CD63, CD9, S100A4, RAC2, ATP5MC2, MLLT11, GALC, STMN1, TSC22D1, ILF2, TPSAB1, DYNLL1, SEPTIN7, ARHGEF6, STX3, SAMSN1, ACTG1, MORF4L1, FXYD5, CD99, VWA5A, SUMO2, H3-3A, CTNNBL1, EIF3E, BEX4, HS3ST1, SRI, LAPTM4A, ACSL4, ANXA1, SEC61G, CHST12, ELF1, MEIS2, CLIC1, HACD1, TPSB2, STING1, CD44, MYO1G, BACE2, RAB37, ICAM3, PTPN7, MS4A2, ALDH1A1, CD37, SLFN5, NREP, STAP1, LIF, IGF2BP2, PBX1, SNRPN, LDHB, REXO5, CRBN, STXBP5, GCSAML, KIT, CBX3, CUTA, PLIN2, TNFSF10, HNRNPK, STMP1, PTGS1, GAPT, LEO1, ALS2, GRAP2, CDK15, HPGDS, MBOAT7, RHOBTB3, IFITM2, CD82, SLC18A2, ATP2A3, OCIAD2, EMP3, TESPA1, DUSP10, ZNF428, HSD17B11, HDAC2, MYL12A, RACK1, LMO4, NPM1, H3-3B, SPTBN1, HNRNPA1, SLC45A3, FXR1, TIMP3, UBE2E3, BTK, TMEM154, CTSG, NKG7, SMYD3, PTMA, HMGA1, EEF2, ATP6V0A2, ST13, VAT1, IL5RA, COX7C, COX17, PRG2, MYB, LSM2, INKA1, BTF3, MSI2, VIM, LTC4S, DBI, TIMP1, CALM3, MYL12B, FOXP1, BTG1, SMIM1, CCNI, EIF3M, SYPL1, PAFAH1B3, SSR2, GATA2, ANKRD28, HDC, DDAH2, LIMD2, CCND2, MAGED2, HOXB2, SF3B6, YWHAZ, ESD, CAVIN2, MITF, HS6ST1, DSTN, ACAP1, CNRIP1, KRT1, CD69, RHEX, HMGB1, AHNAK, ABRACL

Column: NIHMS2017679-supplement-20.xlsx-TableS7_fetal_tcells_degs_Figur-Table_S8_Top_200_DEGs_among_cell_types_of_fetal_T-cell_compartment
Genes (198): ZNF580, SCCPDH, CDK6, GPAA1, MARCKS, SSRP1, ETFA, MPST, BTF3L4, SASH3, ERCC1, MDK, TUBB, NAP1L1, HNRNPL, AHCY, CAPG, ATXN10, FABP5, HNRNPDL, MEF2C, ERGIC3, CDK2AP1, LYN, C1QTNF4, ACO2, GSTP1, HSBP1, SPINK2, PSMB5, CCDC88A, HNRNPAB, LAT2, HADH, PRMT1, PGD, DNMT3B, STRBP, GNA15, UBE2E1, PGLS, TSC22D1, GNG11, KIT, NDUFB5, CLEC11A, ID2, ITM2C, IL17RE, JUP, SLA, TIA1, RORC, COMT, ZNF428, TIMCC, NME4, NDUFS4, CCNG1, STOML2, RAB11B, DBN1, PTOV1, JAGN1, PAICS, PLP2, GLUL, CIRBP, SMIM24, C1QTNF3, NREP, PRDX3, MYL6B, TIMM17B, IGF2BP1, FMC1, CDK4, CCDC50, NDUFS3, ZMIZ1, YWHAQ, NFIL3, TUBA1B, HNRNPA1, SSBP2, APEX1, CXXC5, DDIT4, DUT, CALM2, MACROH2A1, BEX3, LAPTM4B, LRRC61, SMARCB1, DYNLL1, SNRPA, RBBP4, RNASEH2B, MLLT11, CPSF6, CNPY3, APP, RERE, REC8, RANBP1, PDIA6, STMN1, LTA4H, SFT2D1, TRIB2, NIPSNAP1, FDFT1, TOMM40, SNRPD1, CITED2, TKT, TIMP1, ITGA4, NDUFS8, GSN, HMGN3, TCP1, U2AF2, EHBP1L1, LST1, TYMS, ELAVL1, RAB8A, SOX4, SMARCC1, PEBP1, DDAH2, SRSF1, PHF14, MGST2, IDH2, AIF1, DST, FXR1, RCC2, ITGB7, UBE2E3, MORF4L2, MARCKSL1, TPM4, MTCH2, IGFBP7, MCM3, NOL4L, HNRNPC, ILF2, GGCT, IRF8, HACD1, SPINT2, ILF3, ATOX1, PRKCSH, SELENOH, CELF2, ACY3, EMID1, RPUSD3, PRAM1, SDHC, UROS, HTATSF1, HSPD1, RNF130, NONO, NDUFS7, PAFAH1B3, PLIN3, PTRHD1, NDUFV1, PRSS57, PTPN6, SSBP3, YWHAE, HMGN1, SNRNP70, PABPN1, IGF2BP2, HNRNPA0, ISYNA1, HDAC2, IMMP1L, CTSW, CLNS1A, SMARCA4, TOX2, IQGAP2, SNRPE, CCNB1IP1, CKS2, CAT, RNPS1

Column: NIHMS2017679-supplement-20.xlsx-TableS7_fetal_tcells_degs_Figur-Unnamed_4
Genes (196): NAA38, AFF3, PLCG2, LTA4H, TEX30, FOS, ATP5MC2, HSPD1, KRT81, RHOB, RGS2, FOSB, IL23R, EEF2, MAP3K8, ITGB1, BLVRA, PTGDR, ALDOC, LIF, CD164, DCAF11, EIF3L, TGM2, YWHAQ, PAPSS1, APP, VAMP8, ACTB, ID2, GSTM2, SNRNP70, JUNB, ENTPD1, ANP32E, ZFP36L1, HSPB1, JUN, REEP3, ZFP36, TNFSF11, BSG, SCML4, HMGN2, MPG, AHR, ACTG1, TPI1, PLPP1, CMTM6, DUSP1, HMGN1, ALDOA, HSP90AA1, TMIGD2, RHOA, JAML, PFN1, SIGLEC7, LY9, S100A13, PEBP1, DCXR, PNRC1, AGPAT5, NCOA7, IL1R1, JMY, NUTF2, TYROBP, LTA, H2AJ, CITED2, NPM1, LAMP1, KIT, ELAPOR1, SPINK2, TNFSF13B, GYG1, EIF4A2, PTPN18, PRR5, SLC25A39, CD69, CLPTM1, KLF6, SOD1, GGT1, DST, IER2, EEF1G, HNRNPC, NSMCE1, SLC16A3, GSN, CLEC11A, HSPA8, B4GALNT1, CD52, LSP1, CXCR4, CRACDL, BTG2, KRT86, NFKBIA, ISOC1, CASP3, SH2D1B, HSH2D, CTSH, HNRNPA1, S100A4, HNRNPA0, IGFBP4, MAP3K7, TPM4, TLE1, LTB, MACROH2A1, CPNE7, TXK, PCDH9, CA2, HSPA1A, SLC2A3, COQ8A, WHRN, PPDPF, DOK4, BST2, CXCR5, TOX2, ABHD15, SESN1, CIRBP, STAT3, SRI, LST1, SLA, EML4, RORC, KLRB1, MIF, YWHAH, CCL20, ATP6V0C, MATN2, NCR3, ADTRP, CUTA, IL7R, GDE1, NDRG1, FES, CD74, HMGN3, AREG, SLC37A1, RUNX2, PRAM1, PPIA, NECTIN2, AQP3, EEF1A1, CAT, SERF2, ERN1, PSAP, MFGE8, BCAS1, GABARAP, DNAJB1, SLC40A1, RGS9, SEC11A, SERP1, ELOVL5, EIPR1, NCR2, H3-3B, HSPA1B, TNFAIP3, PCBP2, RAB37, ZBTB16, SLC43A2, GAPDH, HSP90AB1, IGFBP7, HSPE1, ARHGAP10, CELF2, TNFRSF25, PRNP, IL4I1

Column: NIHMS2017679-supplement-20.xlsx-TableS7_fetal_tcells_degs_Figur-Unnamed_8
Genes (195): SPATS2L, SH3KBP1, INPP4A, JUN, PKM, PRR5, MAP3K7, CD244, CD164, RGS2, IL7R, CD52, IL4I1, STN1, JUNB, CFL1, CD69, CRACDL, CCDC57, EML4, ACTG1, PRKCH, CORO1A, IFNGR1, ID2, KLF6, PPIA, TSEN54, EEF2, ZFP36, FKBP8, HSP90AA1, HSPA1B, LCP2, HMGN2, SCML4, SESN1, ZBTB16, PPDPF, ITGB7, SYTL2, TXK, FOS, CD3E, LCP1, EVL, ERN1, ACAP1, S100A6, LDLRAD4, TOX, HMGN3, NKG7, FOSB, DDIT4, FSD1, CIRBP, SOD1, RAC2, MGAT1, SASH3, SPON2, CA2, SLA, CITED2, RORC, GYG1, MAN1A1, CYTIP, OXNAD1, NDRG1, MAGED1, CXCR6, RHOA, HMGN1, CD3D, ITGAE, MATN2, SPRY1, PCBP1, PNRC1, MYL12A, FLT3LG, ATOH8, YWHAQ, SLC4A10, KRT86, LTB, APOA1, LAPTM5, MDFIC, KLRB1, EIF4A2, SPOCK2, PCBP2, SERF2, UCP2, TPI1, ZFP36L1, IL2, ALOX5AP, YWHAH, SLC2A3, HNRNPA1, CLIC1, DNAJB1, CALM1, HDLBP, SLC16A3, TNIP1, BLVRA, ANAPC16, VAMP5, ENSA, ALDOA, CHI3L2, CCR6, B3GALT2, RORA, ADAM12, DYNLL1, ARHGDIB, RGS1, LRRC25, IFITM1, LST1, ZAP70, ABI3, GAPDH, NMUR1, TNFSF14, ACTB, NPM1, TMSB4X, HSPA8, RGL4, JAML, CCNH, PRNP, ACTR3, LPXN, DUSP1, LSP1, BZW1, TNFSF13B, HNRNPC, PTMA, PTPN4, FKBP11, ENPP1, CISH, S100A4, NUDT4, PMVK, TMIGD2, HOXB2, PPP2R1A, SLC25A6, OSTF1, H3-3B, TPMT, CLEC12A, KIT, PFN1, SELENOT, CD99, VAMP8, RBL2, CELF2, MKNK1, GSN, ADAM19, TMEM167A, AQP3, PTPN22, NCKAP1, PPP1CA, MYO1F, EIF1, PPP1R18, TNFAIP3, CD96, SERP1, LCK, NCR3, CKLF, CD247, CAPZB, MCL1, ABRACL, MIF, UBB, IL17RE, SRI, IL23R

Column: NIHMS2017679-supplement-20.xlsx-TableS7_fetal_tcells_degs_Figur-Unnamed_12
Genes (196): GYG1, NRIP1, CD63, SSR3, COX17, MGST3, TXN, TOR1A, GBP5, ANXA7, TYMP, LACC1, PRMT1, MPG, BIRC3, STK24, SRGN, SRI, SEC11A, IL4I1, FUCA2, JAML, CMTM6, PSMB1, NINJ1, CDV3, HDLBP, TMED9, LMAN2, ZFAND5, LACTB, TNF, LPXN, BZW1, PHPT1, TNFRSF18, RER1, CA2, PRR5, ECI1, SMAP1, SDF4, XBP1, SPCS3, GALE, NCOA7, SQSTM1, SELENOK, RUNX3, DNAJC3, SVIL, ARF4, KIT, GRAMD1B, GRAMD2B, DYNLT3, DNAJB11, AFF3, PSMD14, FURIN, SEC62, REEP5, ATOX1, NAA20, SEC61G, DNAJA1, GPR65, RBPJ, IL1R1, JMY, PSMD11, SQLE, PHLDA1, CANX, SEC11C, ISCU, FKBP2, PLIN2, RHEB, CALR, SSH1, TNFSF11, TIPARP, SPATS2L, LGALS3, NFKB1, PRDX1, CXXC5, PRNP, LST1, REEP3, FUCA1, TOX2, FAM241A, PLAT, CTNNB1, PERP, RRBP1, PPP1R14B, SERPINB6, PDIA3, CXCR4, TNFRSF25, UBE2M, CLIC1, PRPF6, PSMC1, ANP32E, YWHAH, GSN, NOTCH2, AHI1, ID2, TMEM167A, TANK, PDIA6, RHOC, TP53I13, MANF, CD81, SELENOS, PPIB, TIMP1, BST2, KDELR2, GNLY, TRAF4, ACAT2, BLVRA, LRPAP1, CXCL8, PSMA3, VAMP8, APLP2, NQO2, GDE1, CRELD2, SYPL1, RORA, MBD2, IDI1, PLP2, SKIL, STIP1, PTPN22, CCL20, SPCS2, PHACTR2, SDC4, CPNE7, HEBP2, CKLF, AQP3, TUBB4B, HSPA5, SPART, NFKBIA, PDE4A, TMED10, JUND, TARS1, STAT1, CD58, EFHD2, SKAP2, PSME2, SDF2L1, SLA, CARD19, LAYN, SEC61B, ENTPD1, TXNRD1, RAP1B, SLC16A3, ARHGAP10, DNAJC1, NXT1, AHR, MPZL3, ITGB1, KLRC1, B3GALT5, TNFSF13B, MAF, NCS1, RPN2, SLC25A39, MYDGF, FCER1G, ANP32A, RTN4, ENPP1, ASB2, MAP3K8, RAB8B

Column: NIHMS2017679-supplement-20.xlsx-TableS7_fetal_tcells_degs_Figur-Unnamed_16
Genes (196): SEC61G, SNRPB2, SRSF3, LUZP1, SPCS3, CEBPZ, PSME2, GOLGB1, CDV3, GDE1, CCT5, UBE2S, PRKDC, BUD31, CD63, HEBP2, SPATS2L, MIS18BP1, G3BP2, STIP1, YWHAH, ALOX5AP, SRGN, RHEB, ATP1B3, JUND, BAG1, SEC62, CEBPD, ATP5MK, LMO4, SKAP2, CACYBP, PTPN22, CCT6A, APPL1, PSMD13, CLEC2B, SURF4, SQSTM1, NDUFB8, MLEC, RABAC1, ATP6V0B, DNAJC1, PRMT1, EZR, RAB8B, KIT, MAFG, CMC2, GTPBP4, HNRNPD, EML4, HIPK2, ARL3, PPP1R14B, EMC7, PPP2R5C, RAP1B, PSMA3, BRD1, FAM107B, EBNA1BP2, TSPYL2, NDUFA12, STK24, SEC61B, ERN1, NT5DC2, PSMD14, SELENOK, SBDS, PFDN2, TGFB1, EFHD2, SSR3, GLO1, PSMB3, CREM, DNAJC21, ADRM1, HRAS, PSMA7, SH3GLB1, TNFAIP3, PLAGL1, TPMT, SNRPB, BZW1, PDE4D, FTH1, MANF, PERP, CCT2, GNAS, PRDX6, GLRX3, MAP1LC3B, FKBP11, TMEM160, PHACTR2, MAF, PRNP, TMEM167A, METTL9, REEP3, EIF5A, NIFK, ABCB1, AHR, MGAT1, ACTN4, FNBP1, SELENOT, TIPARP, ANKRD28, JAML, CXCR4, SLC38A1, ERO1A, FURIN, TARS1, CYBA, DNTTIP2, GSPT1, UBE2M, CAST, PLEKHO1, SDF2L1, GSTO1, LRPAP1, DYNLT3, PLIN2, CA2, DEK, SELENOS, HDLBP, FTL, SPCS2, S100A6, SLC3A2, PSMD8, NASP, DDX21, HSP90AB1, GNAI2, MSN, ABRACL, PAK2, NAA20, RORA, DEGS1, EIF6, NFE2L2, TXNRD1, POMP, LAYN, TRAT1, MYDGF, NRIP1, PSMB1, PSMD7, NDUFA6, LPXN, EIF1AX, IL4I1, IDS, TXN, PPIB, EIF3J, YBX1, TMEM50A, UBE2A, UFD1, RBM8A, BLVRA, OSTF1, PSMA2, REEP5, CXCR6, PSMD11, EIF5B, S100A11, HNRNPAB, MCAM, ISCU, NCS1, SYTL2, EIF2S2, TNFSF13B, TUBB4B, SLK, CD81, MBD2, GUK1
